Paper: PMC8297424 (part 1 of 2)
Source: Rummagene, which extracts columns of genes from supplementary tables. Genes are given as human symbols even where the study used another organism, and not in the table's order.

Column: iovs-62-9-24_s004.xlsx-Table-S1-Table_S1_Genes_that_are_differentially_expressed_in_bulk_RNA-Seq_data_from_control_and_TAO_intraconal_orbital_fat_in_Figure_1
Caption: any adipogenic-like cells at 0, 5 and 31 days of culture (Supplementary Fig. S2a–c, **Supplementary Table S2**)  Supplement 4
Genes (1531): MFSD1 ZNF827 NID2 BMAL1 ARID5B MZT2B GPR153 ACKR4 GPC6 LRP6 RARRES1 GFOD1 TMEM59 ISG15 LGALS1 PTPRB COX6C LRP1 PLA2G4A MICAL2 LDLRAD2 SUN2 ZNF608 SEC61B HEPACAM SPON1 TOM1L2 CCNG1 OMD TVP23B ABR S1PR1 FZD5 ATP5IF1 DIPK2B SOX13 CYP1A1 GCN1 CLSTN3 C2orf76 ARHGEF17 EMP3 PRDX4 CEP250 BCORL1 C2CD2 PLXNB3 EFNA5 ABHD10 PDE1B SF3B6 CDC42 RPS6KA2 COMMD10 KAT2A HS6ST3 FAS BLOC1S2 SORL1 LRP5 PPP1R1B SYNE3 CCL18 CX3CL1 RHEB VSIG4 FOSL2 IRS1 CPVL COL9A2 C1orf54 ALS2CL GLO1 RTL5 H4C16 CECR2 ITM2A ARPC3 C8orf48 HINT1 ATP5PD RPL14 PLAUR SHANK3 EPX GTF3C6 RPL27 TMBIM4 SCRIB ITGB1BP1 CLIC2 NT5E MAB21L2 ARID1A NALF2 ACTN1 FUCA1 CCL2 MT-ND2 RYR2 FHIP1B GBP1 KCNIP3 KDELR3 MAMDC2 H4C2 MYH14 MAPK4 APOLD1 DLG5 ATP5PF KCNK3 CASQ2 SCN7A SCAF1 DYNLT1 PRKCD PLCXD3 RPL35 RIMS1 JTB TNS2 BTG2 CRTC2 H2AC8 PCNX3 FOXO3 MAML2 PCSK1 LDB3 PRRC2A OR2L2 CREG1 EFNB2 PSMA3 CHPF SRRM2 NFIX CTSZ SPOCK2 BLOC1S1 ASPN LY96 CKLF PXDN SYVN1 CLEC7A MYH10 RPS27L PRKCH RPL41 SLC6A8 GABRB2 GFAP EDIL3 SPRY1 KRT13 H1-4 PDK4 IL1R2 ZBTB16 NEURL1B LMOD1 FBRS SPAG16 CRISPLD2 SNAI1 DOCK6 RPS27 CIDEC RPL23A H2BC12 FN1 MYH7B NCOA6 MT-ND4 ESD MORN2 SLC16A7 FCER1G FAR2 CEBPD EHMT1 SLIRP CEBPA NDUFA1 CHCHD1 COL8A1 MLIP PER1 HPF1 CNN2 ATXN2L TNIP1 AP3S1 MCF2L PODXL GLUL CTSL CCN4 ISM1 F5 VCAM1 HEXB SETD5 GPT2 CHKA SNRPD2 GFRA1 RBX1 H2AC20 DPM3 JUN DIPK1B COL5A3 SBDS FOLR2 ANAPC11 FGFRL1 ANO5 LARP1 FAM228B SMOC1 SRCAP CTIF SMC1A RPL7 GADD45G NHSL3 PEX5 STMN1 TCEAL7 COL16A1 LSM2 GPD1 AK1 POM121 IGSF6 GNG10 REXO2 CD82 S100A6 SOCS1 CDH6 SPEG KMT2B ADAMTS1 SH2D3C NDUFB2 RPL19 RPS20 CLVS2 FER1L6 SH3PXD2B LPP CHMP5 SLC2A4 SLC7A6 GHR GSN WASF2 CDH12 CFL2 ADD2 LRATD1 PHLDB1 POMP ZER1 TCF7L2 MAPKBP1 RPL37A RPL10A HOXD3 TM2D1 MYLK TNRC6C KCNK2 PDGFD RPS24 ZHX2 NOTCH1 MFGE8 CNR1 COL6A2 LAMTOR2 PIR SOCS2 AFF2 PSME1 NUDT4 FGR CDH23 APOBR SH3BGRL NDST1 B4GALT1 SMIM10 GPR183 CLN3 ABHD15 RARRES2 MRPL52 TFDP2 ITGA7 METTL5 MS4A6A RBM28 PDE3A ANGPT4 DUSP4 RPL32 DKK3 ADGRG1 ARHGEF1 CTSS SMYD2 VAT1L THBS4 EPHA5 H2AZ1 SNX6 ATP5MF RPL36A-HNRNPH2 AKR1C3 BCL6 ESAM SZT2 H4C13 ARPC2 TNFSF10 H2AC4 INTS1 NAA38 ADCYAP1 MIX23 SULT1A1 AMACR TRIM9 FLT1 ADAMTS15 GALNT2 NDUFV2 PRPF8 MRPS18C SDCBP STX8 SLC6A15 HEY2 MTMR4 LAMB1 BRK1 RPL27A RARA DENND10 SORCS1 RPL21 MMP19 CYBA LYPLAL1 HCN1 SETBP1 ADGRL2 PSMC6 BRD3 NPFF NOTCH3 MILR1 TMEM176B GCDH MMP9 TOGARAM2 FAM20C NFIC PPIL3 PTPN23 PIK3R3 ITGAX TSPAN14 ANAPC13 FCGBP AR PHC2 MYC SEMA6A GPBAR1 PLEKHA7 SIK3 H6PD ETFRF1 NUP54 LTC4S SMIM15 CD33 PPP1R13B ACVR1C ERRFI1 RAB5IF TMEM14B ZMIZ2 ZNF275 NDUFC1 OTULINL DYSF ATP5PB PLEKHG2 PDCD5 INMT MYO5B TUBA1B C1QC ATP1A2 JADE1 NPM2 ZNF703 SPCS1 RXRA DYNLL1 BCAS2 H4C8 OGN BLVRB DPH1 MYL12B NPC2 RIN3 CFLAR SLIT3 EPHB4 RPS10 NEDD9 PFDN5 H4C4 MINK1 PLIN1 MAVS CD68 GGTA1 GLT1D1 CALML4 ARHGEF7 SLC11A1 EEPD1 GPR17 GIGYF1 SLC9A1 RNF122 MSC CACNA1E HCFC1 LYZ DBI TSKU TMSB4X KIRREL1 CASS4 SIX5 PPIA HBA2 TCEAL6 NPTXR RPS11 POLR2A NINJ1 PLEK PDE10A TM4SF1 COL3A1 SNX2 FKBP1B CCDC88C CD300LG LPAR6 MED21 CDON TMEM176A SEC61G KCNB1 ZFP36L2 CSPG4 HEYL ATOH8 RPS8 WFS1 THRA VDR RASGRP2 LYNX1 DSP AIF1 EFNB1 PSMA2 EHD2 TIPE2 NRP2 AGRN SLC25A29 PDE4DIP SOD1 NCOR2 MPP1 PLD6 ADCY6 BCHE TOX3 SPP1 TOMM7 ITPR3 SELENOT KLF15 BEX5 STC2 RGMA RAVER1 MRPS28 ACP5 UQCRB UQCRQ DNAJB4 PRRC2B HOPX UQCR10 BCAM GBF1 MAB21L1 PML GDPD5 RPL30 HSPE1-MOB4 RPS18 SHROOM4 YIPF5 ATP5MK ALX4 ADIRF ATP5ME COX6B1 TPT1 FLG DHRS7 COPZ2 MYO15B SPAG17 HECW1 ZSWIM8 SLC19A3 ADRA2A IRAG1 CD58 RORB RREB1 FAT3 RPS13 SCN4A TTC28 MEGF8 LENG8 VAMP2 UFSP2 KCNA2 PCNX1 GYG2 SMIM3 CKS2 MAGI1 FAM13A FIS1 CALM1 IGF2 EPB42 MIDN CCN2 RPL12 CEBPB SLC35A5 RNASE1 COL25A1 FAM89A GPX3 IGFN1 MRPL21 TMEM258 COL6A1 C19orf12 HTR4 H2AC21 DDIT3 SLC8A3 FGF1 RBIS PLEKHF1 ABAT SNRPG DGAT2 DRD2 PRR12 PRAM1 CASP1 LTBP2 TMEM70 MED13L TCEAL8 HIF3A DNMT3A NFU1 ALPK3 JAK3 C17orf58 NUCB2 OMA1 FCGRT IRS2 FGF9 NDUFS4 RPL11 ANGPTL5 EP300 GYG1 RPS21 RHOB PPA1 STARD10 ALDH1A3 MARCO H2AC15 MYO18A ARNT2 MKNK2 LGMN TENT5B ENC1 PLAC9 ATP5MC1 PACS1 SELENOF SPEN PPCS BSCL2 CSTA SRI NFKBIA IGFBP4 SLITRK3 CLUH TLN1 CDC42EP3 TSC2 GTF2A2 H2BC13 RPS15 KRTCAP2 FRMD4A ITGB4 NTAN1 COX7C MRPS24 NES GMFG FKBP5 UPF1 BOK ANKEF1 ALDH1L1 MGST3 EMB BAZ2A LIMS2 CLSTN2 POU2AF2 NME2 NDUFB4 HRH1 AOC2 RPL39 BGN EPHA4 UBA52 NEO1 RALGAPA2 HYAL2 C1RL ZBED3 TRIM66 RAP1B KCND3 AQP7 RNASE6 ADRA1A IFITM2 SEC16A H3-7 KLF9 COPS9 NHSL2 CFD IL7R YLPM1 RNF13 IYD F3 NUMA1 EEF1B2 WNK1 GPT RPRD2 CD1C PFDN4 PECAM1 NCAM2 ADCYAP1R1 TIMP1 PPP2CB SLITRK4 DACT3 CRTC1 PLCB4 AKAP12 CHST1 CDH10 ZNF592 ACE2 RPS3A HACD2 HPGDS TMEM164 USHBP1 DPY30 FMNL3 RPS29 RAI1 SMARCA4 HERC2 UNC50 LPL VSTM4 WBP1L FBLN1 SUFU STAT5A ATN1 CELSR1 FUNDC2 NACA TMSB10 UNC13D STC1 HID1 PSMA4 ADRB2 PODN C1QA KIAA1217 MCL1 PHOSPHO2 CTSH LSM1 ITGA5 FOXK1 BCAP29 ZNF516 SUSD2 PSMA1 AKNA RPS23 ZBED11 CLCA2 MRPL20 CRAMP1 PIEZO1 MRPL33 C1orf226 IFTAP RRAD SLC1A3 PIK3C2G GDF10 RERG DSC3 NDUFB7 ST3GAL1 HIP1R CFB CIC PCSK7 GSTO1 MYRIP HPSE HIGD1A HUWE1 TIMP3 LSM5 TBCA LAMB3 RASSF4 POLE4 RASAL2 INSR ITGA10 NDUFA3 PIP5K1C AMOTL2 IFIT1 NFYB ECE1 ACACB CD63 RPL29 PLEKHH3 ACTG2 COL1A2 SETD1A MT-CO1 PARM1 ACOX1 RPS25 GLT8D1 SLC41A1 CDH19 PAIP1 SRGN COX7B KCNN3 ARRDC2 HSPG2 ASNSD1 VPS29 PPA2 TMT1A CUL7 ATP2B4 C12orf75 COX7A1 FURIN TINAGL1 FAM53B FOXN3 LIFR AKR7A2 CLMN COL4A2 PBX1 RAD51C UBE2V2 RGS3 POLR2K DCN CALM2 GNPDA1 JKAMP FTL PYCARD GPR34 RBM34 SRP14 SELENOP ZCRB1 EML3 LRG1 PTGES RPL17-C18orf32 CASKIN2 BAMBI ECHDC3 C12orf57 ZMIZ1 ATP5MG BMERB1 LEP MGAM COX6A1 KALRN HMGB1 ATOX1 SLC22A3 COX8A BST1 BTNL9 BLVRA LRIG1 TMEM132C INHBB CAPZA2 FNTA MCTS1 RPL34 GGT5 HADH IFI44 SLC38A10 RPL23 CDH5 SERPINB1 S100A11 SGCZ SAMD4B SCAF4 TENM1 SMIM19 MIDEAS SLIT2 SORBS3 IGF1 NID1 COMMD6 MYH9 H3C2 LRR1 MYT1L STXBP6 JAG2 PLCD3 DNAH9 SPRY4 DCTN6 UXT NPRL3 TRARG1 FCGR3A CREM CSRNP1 FGFR3 TMEM14A LAMA5 BCL9L COL6A3 PDGFRB SELENOK COL4A1 ZFHX4 LGALS12 RAB37 KDR PRELP CHD3 MRTFB RHOQ GPIHBP1 CARD16 BZW1 ANPEP ACKR3 CHCHD2 TPRKB S100A4 MLLT6 GREB1L SYNJ2BP-COX16 MECP2 DDIT4 COX7A2 H4C11 CHST3 SEM1 ELAPOR2 HIVEP3 ARPC5 ARHGEF15 CCL13 LXN ZC3H13 SSBP1 HRC ID4 LAMTOR5 IGFBP7 RPS5 CLEC3B CDH20 UQCRH AHDC1 TMA7 TNK2 SREBF1 AKR1A1 PRSS12 PSMG2 PDE4D BRD4 SBNO2 ROMO1 TMEM126B SEMA3A RGS10 MAP3K6 PDE11A IL16 SKP1 H3C7 IER2 PCDH1 PAMR1 FCGR2B NDUFS5 DVL3 CPZ H2AC13 PSMB1 GAL MORF4L2 FAM229B CACNA1G MMRN2 SFT2D1 MYL12A CCDC90B MRC2 LHX8 DUT TBX2 TBC1D16 CNTN1 EBF1 SAMSN1 AEBP1 COL5A2 GSTO2 PLIN5 MAFB RPL22L1 PHF24 H4C1 VAMP8 SH3TC1 COMMD3 MSX1 PSMB10 TIE1 PCMT1 PCDH10 RWDD1 SEMA3C ERGIC2 RPL17 PDLIM2 ELN MME GTPBP1 GLG1 ATG2A LYVE1 KMT2D SIDT2 PFKFB3 INTS3 PRR14 S100A13 URB1 ADIPOQ ADAMTS17 SLC36A2 MYORG NBEAL2 GPATCH8 BCL9 H2AC12 DSTN SIN3B FAM107A TSC22D3 FGFR2 COL21A1 CHCHD7 NDUFAB1 ITPKB GABRE ADORA1 MTCL2 PSMA6 H1-2 FAU MT-ND5 SLC1A5 PILRB HBG2 SNX3 DNASE1L3 CNTFR MYCBP2 GRK3 RPL36AL ADGRF5 COX16 MGRN1 ITPRIP DPP4 AAMDC COQ8A GSTP1 KCNK5 POPDC3 GMDS MBD6 PCDH7 KCNQ3 ZC3H4 DAD1 BMP8B POU2AF1 SERF2 SATB2 SDHD KDM5C H3C1 TAF1C UGDH GPR4 H2BC5 CD14 RPL9 MYO5C TRIM8 NAE1 AK6 TLL1 CYP4B1 LUM CAMTA2 PIK3C2B KDM4B KCNJ11 COL18A1 SOS1 EBPL BAHCC1 ANXA2 RPS27A H4C3 PCK1 CD52 P2RY14 CAPN15 MMP14 NPR1 NDUFA12 ITGA3 TUBA1A PTPRF CRYAB TAL1 ELL2 GYS1 SASH1 NOP10 STOX1 CBR3 AOC3 LDHD RPL10 SEPTIN7 EMILIN1 RNF144A SCNN1B ADCY4 IGF2R NPL TMEM60 PAPPA2 RERE NPY2R PTPRM RPS17 ANXA4 COA3 NQO1 ADAMTS9 TMEM170B ATP5MJ COL1A1 PC BHLHE22 ABCA2 RAPGEF3 NDUFB3 PLXDC2 PLIN4 GLIPR1 RPL31 PGGHG TTLL6 GNG5 EIF3E MT-CYB MT1X TSHZ1 ALDH6A1 SNED1 RAN SNRPE NENF SELENON ITPKC H4C6 RPL38 SRRM1 SHC3 DEK SMIM26 GALNT12 ABLIM3 RD3 KCNJ6 SSR4 ZFAND5 CNTNAP2 GPSM2 ETS2 PRMT2IP TOMM6 GSE1 PRDX1 RPS15A TRMT112 OXCT1 OSTC B2M TSPAN9 PDXK FAM168A CASZ1 MT-ND1 TSC22D1 TCIM MS4A7 EGFL6 SUMO2 TGM2 SLC1A7 TLN2 SGCG LAMTOR4 RPL36 CDC42EP4 CHN1 NEDD8 TOMM5 PIGF ID2 SELENOM KCNJ15 LOC400499 SHC1 GTF3A CREBBP RPS12 RELN CIITA AP5B1 TNMD CTHRC1 NOX4 SLC19A2 SF3B5 KCNIP2 VNN2 BEX3 GALNT18 ADCY5 TAF13 PNPLA7 ATF7 ARK2C TNFAIP3 PHLDA1 MGST1 YWHAH MYO1D F13A1 UBL5 INF2 S100A10 CCN3 RBBP6 ASPNAT STOM NPM1 RAB32 DYNLT2B TMEM256 MPC1 IQCN PLPP3 CYBB ARHGAP32 UGP2 PCDH19 FGFBP2 KGD4 MGAT3 FHL5 RHOU STEAP4 MN1 IRX3 ANKRD11 EP400 PNPLA2 MTLN PTPRS FMO2 TGFBI TNS1 GPR88 ATP6V0E1 CD177 FAM13C IGFBP5 STUM FZD7 EVI2A KLF6 PRDX3 NEK7 PLXNA4 PPP1R15B ACTR10 PLK3 SLC66A3 NLRP1 ARHGAP26 NDUFB1 TNRC18 NDUFAF8 SH3RF2 IER5 HK2 SUSD6 CETN3 PITPNC1 CLTA OAT PRG4 EDN1 OAZ1 CD53 SYBU KIAA0040 HECW2 UCHL1 SGMS2 MS4A4A RPS19 MALSU1 BCR ATP5F1C ZFHX3 NDP TMEM123 NUDT2 MTHFD1L ADAM12 EMC2 ERH PLD5 POM121C UCHL3 TRAPPC5 DAB2IP ACO2 BMP2 H3C13 MOB3A TPO OBSL1 RPL13 TYROBP CDC25B SCUBE1 IFI30 TXNL4A COL27A1 FOXP4 PEAR1 SPCS2 TXN SLC25A25 CDKN1A FAM107B PTPRG PTS GLIPR2 PKD1 SETD1B TNNC1 MMP2 SPSB1 CLIC1 COMP PTGER3 SNCG KCNAB1 SLC41A2 MLXIPL LRRC17 MEGF6 RIOK2 RPL24 ROBO4 PXN MEF2D SCAP SLC2A1 SLC7A8 AXDND1 RPL37 ZNF385A SLCO4A1 ELOB FOXN4 FBLN2 JUP ECRG4 CGRRF1 ROR2 TBX3 RP1 IL18 JCAD SVIL MT-ND6 STXBP1 MRO ITGAE SERPINE2 TLR4 MAST3 TMEM230 ZFP36L1 ATP1A1 SOD3 NOTCH4 STON1 ADGRL1 SIPA1L2 C1QB AACS SELENOW ZBTB46 APMAP RIPOR1 SPARCL1 TMEM204 H2BC3 MRPL51 RPL36A PRDM2 RPS28 KCNE4 NXF1 XKR4 FOXO1 SVEP1 LRRC57 ZMYND8 DEFB1 SLC25A42 CMIP COL4A5 COL15A1 TATDN1 ARAP3 C3 ABCC2 C7 MSMO1 BRI3 SULT1A2 SNX10 KDM6B RPS14 MYH11 IL10 CSF3R KIAA1671 RPL26 FOXL2NB KLHL25 GPRC5C CDK2AP1 OST4 ACSL1 MOXD1 TOB2 DTX1 FABP3 PLXNB1 GRIN3A CALHM6 RPL35A NKD1 RAB11A CD93 CNOT12 PAX3 AMER2 MAPK11 VDAC3 H2BC11 FAT1 ITM2B LTBP3 CTSC NEDD4L WDTC1 NAV2 MED12 HOOK2 H2AC17 TACC2 RPA3 RORC EFEMP1 PCNT CDK7 LGALS3BP ALOX5AP PEPD CABIN1 ZNF609 STARD8 NRG2 DCPH1 EVPL MARK4 THNSL2 WWTR1 COCH FCGR3B PLEC BCL11A RPLP2 SVBP MLLT1

Column: iovs-62-9-24_s004.xlsx-Table-S1-Unnamed_1
Caption: any adipogenic-like cells at 0, 5 and 31 days of culture (Supplementary Fig. S2a–c, **Supplementary Table S2**)  Supplement 4
Genes (1523): PSMG2 RORB ATF7-NPFF FAT3 HEY2 COL9A2 ATOH8 MYH9 GABRE PCSK7 GPIHBP1 TSPAN14 RERE NDUFB4 NCOA6 UBA52 FHL5 OGN GYS1 RPS27 TRARG1 EBPL NDUFV2 RPL31 VDR SMYD2 TM2D1 FGF9 BRI3 RAB32 COL4A5 ZNF827 S100A13 MMRN2 IL10 AOC2 PLXNB1 PER1 IQCN HACD2 STARD10 GLIPR1 AKNA EPX PPIL3 PRKCH MORN2 BRD4 GPATCH8 ACO2 PTPRG PLIN4 MAML2 PODN PIEZO1 FZD5 SHROOM4 ZMIZ1 ALDH1A3 TMEM230 ANGPTL5 GPR88 ARNT2 PARM1 GCN1 KAT2A SF3B6 RTL5 RAPGEF3 GSTO1 SLC19A3 KCNK2 RBBP6 PLCXD3 WASF2 FAM168A EMP3 TMEM204 CIC MTCL2 TAL1 RAD51C DNAH9 ARID5B ATXN2L RPS3A TM4SF1 DYNLL1 SFT2D1 ITPKB NDUFAF8 SIK3 MZT2B KCNAB1 FBLN2 SLC2A1 BOK MCF2L CASZ1 DACT3 TBCA GPR34 PNPLA2 IRS2 SVBP MGAT3 FER1L6 SGCZ TIMP3 SVIL SH3TC1 PSMA4 GTF3C6 FAM228B HIF3A ATP5MF NENF TOB2 CD82 NXF1 FCGBP GGTA1 NDUFB1 IFIT1 DPP4 RPL21 SNX10 SIX5 THRA RPL36A MFGE8 PLEKHG2 DEFB1 MRPS28 ARPC2 CD14 BMP2 CD300LG MYH7B ETFRF1 FOXK1 CCN3 FHIP1B LPAR6 LRIG1 STARD8 SIPA1L2 MOXD1 FCGR3A NAV2 TTLL6 OXCT1 NDUFA1 CD58 LGALS1 ZNF608 TOX3 CDH20 COCH RPS6KA2 EEPD1 ATP6V0E1 C1orf54 RPL10A LDHD NRG2 TMEM176A TMEM14B RPL36AL HOOK2 KALRN HRC MYT1L CLTA DSTN SLC16A7 GDF10 SNX3 CACNA1G PPIA ARHGAP26 RGMA SEMA3C EPHA5 HSPE1-MOB4 ALX4 ITPR3 POMP GSTP1 ARHGEF1 RWDD1 ATF7 VSIG4 B4GALT1 MED12 F3 MKNK2 CALM2 ACKR3 IGFBP4 EML3 SOCS2 DDIT3 MTMR4 PTPRM SLC7A6 RPLP2 ABHD10 RPRD2 FCGR2B FAS ISM1 SNRPE SNX2 ZNF592 CGRRF1 CLVS2 RASAL2 CHMP5 GALNT18 EGFL6 C17orf58 EDIL3 LTBP2 H3C7 MYO5B SNX6 COMMD3 PLD5 PIK3C2G RPL32 BCAS2 CD52 LARP1 ITM2B PLA2G4A TOMM5 LOC128706665 BCL11A ZER1 RPL26 CEBPD INMT RPS23 RAB5IF ALDH1L1 B2M BTNL9 TSKU UNC50 CRAMP1 BLOC1S1 ABR REXO2 RNASE6 RALGAPA2 RPL37A SYBU ITGA10 CTSL TNS2 YWHAH PRR14 ANKRD11 RNF144A EMILIN1 IL16 SEPTIN7 OAT USHBP1 ADIPOQ RPL11 RPL36A-HNRNPH2 RRAD ZFAND5 EPB42 SEC61G UFSP2 PLPP3 APOBR GPD1 HECW1 ZC3H13 FAM229B ATOX1 NHSL2 H4C3 TSC2 SETD1A H2AC12 SNED1 TMEM126B NDUFAB1 RIPOR1 ZBTB16 ACACB KCNA2 C3 BCAM SELENOW EVPL AIF1 NDUFS5 ACKR4 ELAPOR2 PLEC UQCR10 ITGB4 ELN PPP1R1B WWTR1 FABP3 PRAM1 MED21 STMN1 RAN FGR ANO5 STOM GTF2A2 RPA3 CDK7 PRPF8 MIDEAS SERPINE2 CNOT12 FN1 PDCD5 RPS19 TMA7 TMEM60 MYL12A CCL2 PSMA2 MECP2 NCAM2 BEX5 TMEM70 STEAP4 H1-2 AACS COQ8A NUP54 EPHA4 EP300 SOX13 HPGDS COX8A CDON S1PR1 JUN PLAC9 CALHM6 BTG2 RPL35 CNTN1 DAD1 LGALS3BP PDGFD C2orf76 BHLHE22 PDE1B STC2 AK6 LENG8 TCEAL8 NFIX SEM1 BCORL1 TRMT112 ZNF703 HBG2 ADAMTS17 SPP1 LRP6 CDH19 CTHRC1 CHCHD7 C1orf226 SUMO2 GLO1 FOXN4 BLVRB RHEB VDAC3 CARD16 RD3 EP400 CREBBP FAM13A EFEMP1 XKR4 MRPL52 CD93 COL8A1 SIDT2 C19orf12 SMC1A LPP SMIM26 ANXA4 ITGA5 ADORA1 IGF1 DUSP4 FUCA1 TNNC1 H2AZ1 PPP1R13B KCNJ11 PLEK SLC7A8 SH2D3C VAT1L MS4A6A SMIM19 FAU C12orf75 ANAPC13 TNMD CNN2 SHC1 GFOD1 TACC2 ZCRB1 MYRIP KCNK5 TAF13 HIP1R CRISPLD2 UQCRB RAB11A MINK1 ADCY5 NPC2 ADGRF5 LAMA5 LYNX1 LYPLAL1 MRTFB TMBIM4 TNIP1 COL3A1 GFRA1 RPS8 SRGN H4C6 PRMT2IP CECR2 CASKIN2 HPSE MEGF6 ROBO4 NALF2 MYO18A CTSZ SLC36A2 PCDH19 HEXB UNC13D CKS2 AQP7 JTB NRP2 METTL5 PLD6 TOGARAM2 SCAF1 CEBPB NUDT4 TSPAN9 CALM1 PDE4DIP MAMDC2 GAL TPRKB PDE4D LRG1 COA3 INF2 DTX1 DNASE1L3 RAVER1 HPF1 THBS4 TUBA1B STUM NPM1 TBX3 GHR MYC PRDX3 H4C8 H2BC11 CHN1 SYNJ2BP-COX16 DPH1 PDGFRB CTSC SUSD6 ZNF516 MAVS CD33 TATDN1 NDP COL1A1 NEURL1B P2RY14 SKP1 LAMB1 RPL13 SMARCA4 SPOCK2 ITPKC ZNF275 LAMTOR4 RPL24 PCNX3 SREBF1 MS4A4A DOCK6 POLR2K MLIP FCER1G ATP2B4 SCN4A MN1 RIN3 IGSF6 KIRREL1 RPL9 SNAI1 HUWE1 NFU1 PSMB1 PLK3 GMFG LAMTOR2 CASP1 ASNSD1 H2AC20 MMP2 FGFR3 TNFSF10 ATP5IF1 MLLT6 SPCS2 SOS1 RHOQ GPT PSMC6 C1RL RPS25 FBRS SEC61B DLG5 RIMS1 ASPNAT WDTC1 ESAM SLIT3 POPDC3 PIK3R3 GTPBP1 PITPNC1 GLIPR2 SLC25A42 GALNT2 TMEM123 AKR1C3 ATP1A2 NDST1 LDB3 RREB1 RPL10 SNRPG IFI44 AMOTL2 HS6ST3 FGFBP2 UPF1 DYSF COL6A2 RPS20 ALOX5AP GMDS LRATD1 HK2 SELENOK MRPL33 APOLD1 SLC41A1 MPC1 SLCO4A1 MFSD1 SLC25A29 CHCHD2 SUFU ABHD15 DHRS7 BCHE ARHGEF7 ANAPC11 C7 PEAR1 CYP1A1 VNN2 TENM1 FCGR3B SAMD4B AFF2 COL16A1 RNASE1 LRRC17 TVP23B RPS27A PILRB IRS1 NAE1 SPAG16 IRX3 ARRDC2 CAMTA2 GGT5 FRMD4A H2AC21 CNR1 RELN TRIM8 LHX8 VCAM1 PEPD ERGIC2 CLSTN2 ZNF609 RP1 PHF24 ABCA2 S100A10 SMOC1 LIMS2 LXN TRAPPC5 ERRFI1 PTPRS ATP5PD GYG2 LOC400499 VSTM4 ZBED3 RPS28 NDUFS4 ADAM12 CKLF HERC2 COX16 CLUH LSM1 VPS29 PRRC2A SLC8A3 FZD7 YLPM1 MRPS24 GPSM2 RPS5 SLIT2 FOXP4 SHC3 IL1R2 SRI FLT1 TMEM59 TENT5B HIGD1A AKR7A2 MTHFD1L IGFBP5 GPR4 TNRC18 TCEAL7 ITGAX MYH11 TGM2 CTSH TNS1 PAIP1 PPCS EFNB1 MSMO1 CPZ PFKFB3 MICAL2 MARK4 CUL7 NOTCH3 ACVR1C CETN3 ALPK3 NPL HBA2 KIAA1671 CEBPA SOD3 MSX1 MYH14 TLN1 APMAP DAB2IP DNMT3A ATP5MK KCNJ15 CMIP HECW2 H3C1 F5 STAT5A INSR GLG1 GNPDA1 BAHCC1 FOXO3 TCF7L2 PHC2 CDC25B NCOR2 CYBA RPL27A C1QA PCDH1 TUBA1A MBD6 TLN2 LAMTOR5 ANPEP PSME1 ARID1A DENND10 NDUFC1 CD177 LSM5 SPAG17 ATP5F1C SLC1A7 MAP3K6 DNAJB4 POU2AF2 EMB STX8 NLRP1 BST1 SSR4 LUM TNRC6C RBX1 FAM13C FMO2 SULT1A2 RPL22L1 JUP RPS14 FOLR2 FAM107B SLC1A5 ALDH6A1 RAP1B MYCBP2 ACTN1 SH3BGRL H2BC5 RPL38 CD68 SGCG TMT1A COL21A1 ADAMTS1 SYNE3 SMIM3 EPHB4 PAPPA2 EHMT1 SPRY1 KLHL25 ZFHX3 SRP14 ELL2 S100A6 COL5A2 COL4A2 SLITRK4 CDH23 CYP4B1 EEF1B2 H4C1 ERH NPRL3 PCNT MRPL20 UGDH KDM4B NOTCH4 TOM1L2 CREM RAB37 SELENOM COX6A1 BCR KLF6 INHBB SHANK3 PPP2CB GPR153 SLC22A3 COPS9 ITM2A PDE10A SELENOP WNK1 PCSK1 SNRPD2 MYH10 NOP10 SERF2 FAM107A LY96 EFNA5 RPL35A FGFRL1 TXNL4A ARK2C PTGER3 GSE1 ITPRIP NKD1 NDUFB7 FUNDC2 F13A1 TYROBP ZBTB46 ATP5PF MARCO UQCRH CLIC2 H2AC15 HOXD3 ACSL1 IFI30 MAPK11 CLCA2 NFKBIA PCMT1 LYZ PRKCD FNTA ZFP36L1 PRDM2 GLT8D1 CDC42EP3 GPX3 PSMA1 PTPRB CHST3 OSTC GDPD5 STXBP6 FAR2 COL18A1 RORC H2AC13 DCN PXDN AP5B1 COL27A1 POM121 ATP1A1 C2CD2 ROR2 KCND3 TIMP1 GFAP ATP5PB COMMD10 CCL13 ITGAE NEDD9 RPS12 EMC2 NDUFA3 SELENOT SZT2 SLC19A2 ADD2 PLIN5 ECE1 ADIRF ADCYAP1R1 CIDEC FOXL2NB BMP8B INTS3 PBX1 ITGA7 NME2 EDN1 NBEAL2 ARPC5 NTAN1 GIGYF1 C12orf57 CD1C PLCD3 RPL36 KDR MGST1 NOTCH1 BZW1 SMIM15 FIS1 ZFHX4 AKAP12 ACOX1 ETS2 RPS21 TMEM258 GPR17 SUSD2 ECHDC3 H2BC3 TAF1C SRRM1 HYAL2 LSM2 PTPN23 H4C13 KGD4 CFD CX3CL1 ATP5ME MCTS1 CAPN15 RBIS BAZ2A PLEKHH3 SH3PXD2B PHLDB1 HADH GSN RASGRP2 WBP1L HEPACAM TBX2 CCL18 GNG10 COL6A1 ELOB CLEC7A SCAF4 NT5E TRIM9 SPRY4 SUN2 CEP250 TPO SPEG ZHX2 RPL19 SBDS ADGRG1 SLC38A10 BCAP29 BCL6 TBC1D16 BLVRA PLXDC2 H2AC17 SPON1 MYO5C OR2L2 HMGB1 MAPK4 MYORG OST4 MORF4L2 POLE4 BCL9L RPS17 SLC1A3 CAPZA2 STOX1 TGFBI CHD3 RPS11 VAMP2 NUMA1 CALML4 BAMBI THNSL2 EVI2A HOPX SRRM2 FGFR2 H3C13 H2BC10 PFDN4 MMP9 SAMSN1 CDKN1A TNK2 PML RPL14 PCDH10 ID2 ACP5 DYNLT1 TXN FOXN3 MYLK ARPC3 MGST3 SPCS1 TFDP2 SLC2A4 PIP5K1C PKD1 CPVL SCUBE1 DIPK2B CNTFR GPT2 AP3S1 DVL3 ATP5MG PTPRF TCIM PRELP MSC MAFB RPS10 STON1 COX7B RPL29 GNG5 BMERB1 GLUL CDH10 FOSL2 TNFAIP3 GTF3A SETD1B INTS1 PRG4 PHOSPHO2 SDCBP H6PD SEMA3A TINAGL1 FAM20C CLIC1 RARRES2 PTS DYNLT2B MRC2 GRK3 TLR4 PGGHG SORBS3 UBL5 MT1X MAB21L1 SLITRK3 ANGPT4 SLC9A1 KMT2B AK1 MAGI1 PRSS12 BLOC1S2 KLF15 ZC3H4 WFS1 ARHGEF15 LTBP3 CD63 RPL34 PACS1 PODXL COMP PC VAMP8 ISG15 ITGA3 NUCB2 ARAP3 MEF2D EIF3E SOD1 CELSR1 SVEP1 KRT13 PLAUR NEK7 FCGRT MAST3 ADCY6 SNCG DDIT4 RAI1 COL6A3 DPM3 NPM2 CCDC90B MYO15B LRR1 NID2 MAPKBP1 TMSB10 ZBED11 RHOU LMOD1 UGP2 ID4 DSC3 MRPS18C NDUFB2 PECAM1 PSMA6 ZNF385A EFNB2 YIPF5 AHDC1 PFDN5 PLEKHA7 GLT1D1 TIE1 CTIF PLCB4 PEX5 AMER2 MS4A7 NFIC DCPH1 DBI IGF2R SLC6A15 ADRB2 GPRC5C ASPN SLC6A8 CREG1 OBSL1 CRYAB MCL1 MMP19 ACTG2 SLC11A1 MLLT1 TIPE2 ACE2 SGMS2 DEK ATP5MC1 CDC42EP4 H2AC8 PCDH7 AXDND1 ESD SCN7A KDELR3 LRP5 KCNIP3 SH3RF2 SULT1A1 LRP1 NFYB RGS10 BGN PIR URB1 SIN3B CFLAR RPL23 COL4A1 CFB PDE3A RPS15A TMEM170B NPR1 PCNX1 RPL41 KDM6B EBF1 CDC42 CSF3R MTLN POLR2A NUDT2 RPL12 PALS2 KCNB1 S100A4 JCAD SBNO2 ARHGAP32 GSTO2 IL18 FAM53B MPP1 RPL17-C18orf32 H2AC4 GPC6 COL25A1 LGALS12 MYL12B COX6B1 PDE11A TSC22D3 DSP KRTCAP2 CHCHD1 RPS27L CYBB C8orf48 TRIM66 PDK4 BSCL2 H4C4 COX7C IRAG1 MAB21L2 SRCAP RPS15 TMEM256 ZFP36L2 KMT2D NINJ1 RARA LTC4S RYR2 CBR3 LIFR CHPF HCN1 RPS24 PRR12 FAM89A PSMA3 RARRES1 COMMD6 PYCARD STC1 CDH12 LEP ANKEF1 HID1 PSMB10 PXN KDM5C HRH1 DRD2 CACNA1E COL1A2 FLG SORL1 CLMN DKK3 HIVEP3 POM121C RPS18 CHKA TPT1 BCL9 MIX23 PLXNB3 CCN4 PPP1R15B ABCC2 RASSF4 H4C11 AEBP1 KCNQ3 KIAA0040 AOC3 DPY30 CRTC2 ABLIM3 NACA SEC16A CASQ2 RXRA RPL39 ABAT MOB3A MRO LGMN TSC22D1 TMEM14A TTC28 PPA2 MMP14 LPL RBM34 ZMIZ2 NDUFA12 NDUFB3 CNTNAP2 AAMDC NEO1 COX7A2 SEMA6A KCNN3 CSRNP1 PIGF ADGRL1 MYO1D CRTC1 RIOK2 RPL17 FAT1 POU2AF1 RHOB CASS4 H1-4 PIK3C2B CLEC3B UXT AKR1A1 CCDC88C IFTAP LYVE1 LAMB3 RERG PHLDA1 TOMM7 NID1 AMACR SLIRP SMIM10 ZSWIM8 GADD45G ATN1 COPZ2 JAG2 ARHGEF17 IER5 NPTXR PDXK ADRA1A ITGB1BP1 MILR1 ADGRL2 SASH1 GPR183 CHST1 RNF13 RPL37 IL7R PTGES CCN2 H2BC6 ADAMTS15 AR SF3B5 SOCS1 TMEM132C PRDX4 PAMR1 BEX3 TSHZ1 GRIN3A ADCYAP1 PLIN1 SATB2 CD53 AGRN ST3GAL1 JKAMP GBF1 HEYL FTL OMA1 KCNE4 S100A11 ACTR10 C1QB MGAM RGS3 UCHL3 GYG1 OMD RPS13 H2BC12 MEGF8 GABRB2 SYVN1 HSPG2 SCRIB RBM28 STXBP1 UQCRQ ADAMTS9 NAA38 CSPG4 SERPINB1 SCNN1B NES MME SLC25A25 UBE2V2 CIITA NOX4 FBLN1 MED13L SPARCL1 PNPLA7 CDH5 ALS2CL CDK2AP1 FOXO1 PCK1 HCFC1 PDLIM2 NEDD4L MRPL51 SLC66A3 COL5A3 SETD5 DUT KCNJ6 FURIN CCNG1 JADE1 GALNT12 COX7A1 RNF122 IGFN1 ECRG4 UCHL1 NEDD8 PLXNA4 FMNL3 JAK3 PRDX1 IYD ROMO1 OTULINL GPBAR1 SETBP1 HINT1 TMEM176B RPL30 IGFBP7 IGF2 FGF1 C1QC OAZ1 PLEKHF1 GREB1L ATP5MJ BMAL1 KCNK3 FKBP5 SPEN SSBP1 TLL1 MLXIPL RPS29 DCTN6 H4C16 RPL7 TMSB4X CFL2 MRPL21 COX6C ENC1 CABIN1 HTR4 ZMYND8 KLF9 KCNIP2 SORCS1 BRK1 NHSL3 LDLRAD2 SDHD COL15A1 EHD2 SPSB1 GCDH SLC41A2 MGRN1 ATG2A ADRA2A RPL23A NQO1 MIDN DIPK1B ADCY4 KIAA1217 GBP1 DGAT2 ANXA2 NPY2R CTSS SELENON CLSTN3 RPL27 H2BC13 SELENOF TMEM164 TOMM6 IER2 CSTA BRD3 H2BC4 MALSU1 H4C2 CDH6 PPA1 IFITM2 SCAP FKBP1B PAX3 SLC35A5

Column: iovs-62-9-24_s004.xlsx-Table-S2-Table_S2_Differential_gene_expression_across_treatment_ages_in_the_control_group_in_Figure_S1b
Caption: any adipogenic-like cells at 0, 5 and 31 days of culture (Supplementary Fig. S2a–c, **Supplementary Table S2**)  Supplement 4
Genes (1003): GLIS3 ATP5F1B SAXO1 DCBLD2 RPL35 GOLGA4 DDX21 CCN5 ITGAV TJP1 BICC1 ZFPM2 PAM LPAR1 ROR1 TKT SLC4A7 VCL DOCK5 PLCL1 ANKH LMAN1 SIPA1L1 IDI1 CBR1 SPCS2 P4HB MT-ND6 MKLN1 ARHGEF3 CDK1 MDH1 TXNRD1 FDPS PRKAR1A SLC25A5 LRPAP1 ABCA10 MARCKSL1 CBLB NRP1 RPS8 SLCO3A1 EIF3A SRP14 NDN NFE2L2 BCAS3 CTSA EID1 PDGFRA NPC2 MYOF SBDS PPP1R12A LGALS3 SRPX DPYSL2 DYNLL1 C1QBP PLS3 CLMP CD47 ATP5PF RPL28 RPS16 RCN1 RPL18A ABCA8 FAU CEBPD RPL15 MYL6 C1R EMP1 CDH11 SEC11A SPTBN1 EEF1A1 RPS13 PPP3CA CCT7 CTSB C5orf15 KPNA2 PSMB5 COL21A1 PLAC9 CYB5A CACNA1C CPXM1 TMED2 COA1 ZNF561 SEPTIN11 SMC2 TUBB ADAMTS5 DHRS3 PTEN AUTS2 FBLN1 CSGALNACT1 PMP22 BEX3 NSD2 LGALS1 AKR1C3 FCGRT PDE5A SFRP1 MSRB3 MT-ATP6 RAC1 CTSL APLP2 PRG4 CLTA ARMC9 VKORC1 IL1R1 TUBA1A DPYD PPA1 NUCLEOLIN SAMD9L CUTA HLA-DPA1 AXL ROCK1 FSTL1 NFIB CDKN1A RPL4 CALM1 APOE ATP5PD DUSP1 ELN SDCBP FUT8 NAV2 STEAP1B PACS1 NACA RBM39 FAP CCN1 MT-CYB JMJD1C NAALADL2 EIF4A2 SKIL TUBB6 PRRX1 PODN SELENOM CLU RACK1 UBE2C RPS25 RAN SFPQ GNA14 SRSF6 DHX29 EPHX1 ABCA6 SYNCRIP CAVIN3 MT-ND3 HMGA2 RPS15A POLR2L C3 PRIM2 ZFP36L1 SLIT3 DIAPH3 DMKN SLC7A11 NGF NEK10 GABARAPL2 SLC5A3 H2AZ1 EMP3 NQO1 IFIT2 CYB5R3 ATP13A3 AEBP1 MT-CO1 POLR2J3 SLIT2 MYH10 RHOBTB3 MMP14 RPS5 SGCZ EXT1 SLC25A3 CXCL12 OCIAD1 UACA LSAMP ASPM PDIA6 FMN2 LAMA4 HSP90AA1 PEPD PSAP DDX24 ADH1B SSB COL6A2 MT-ND1 EDF1 CALR YWHAB GPNMB BMPR2 COPS8 RNF144A RPS20 COX7C TPM2 PRKCA RPS17 MDH2 PGRMC2 ARL6IP1 SNX2 UGDH TPM4 LARGE1 GSN ID3 TPT1 MT2A PPIC COL5A2 CITED2 THSD4 PBK ACVR2A EYA2 HNRNPM EBF1 ID2 TAGLN UQCRB RBMS3 MAK DKK3 TM4SF1 ADI1 GON4L NEMF REXO2 SQLE LTBP4 HNRNPA2B1 CPQ RAB27B RPL29 CUX1 ANXA5 ANXA11 COX5A ATP5PB SELENOF CCDC85B FTH1 NUCB2 HSPA5 KCNIP4 CD9 EML4 EMC7 ADAM12 PARK7 IGFBP4 NPM1 RPS19 CCT2 TSHZ2 H3-3B OSTC DKK1 SEMA3C TRAK2 DHRS7 RPS27 MFAP5 VCP GSE1 CDK14 ZC3H13 DENND5B TRMT10C PEBP1 ASPH RPL27A IGFBP5 EXOG ZBTB20 CDH6 RPSA IFITM2 RPS23 MAP1B ZSWIM6 IGFBP3 ADM NSD1 TMEM14A ATP1B1 RPL6 COX6A1 CENPK NTRK2 BASP1 PCM1 MTSS1 CACNA2D1 ITGBL1 SBSN MYL12B XRN2 CFD NPAS2 CTSK RPL22L1 PEAK1 RPL3 ITM2B LUZP1 ACKR3 ATP2B4 DHX36 STEAP1 TRIO PCOLCE MYL9 GSTO1 HSP90AB1 SRSF7 GCLM TAF1D DNAJC3 RPS11 ALCAM IKBIP ACSL3 ASPN SH2D4A SMC4 CCT3 ADAMTS6 NCAM2 TIMP1 MT-ND2 CDC42EP3 PPIA LRRN4CL TCEAL9 MACF1 OSMR PDE1C CALD1 ISCU CTNNAL1 RPL13 HSPA1A PITPNC1 CDC5L TOP2A GAPDH FN1 GREM2 TUBA1B COL1A2 SSBP2 RPL31 CD68 ARHGAP29 VMP1 PRKD1 NHSL1 RPS3A CBX6 RPS27A FLNA GLIPR1 STK3 SERPING1 DDR2 DNMT1 LAMB2 MTHFD1L THY1 PALMD FOSL1 HECTD1 CCDC80 BAZ1B VDAC2 NUPR1 DLG2 ABCC1 MYO10 LTBP2 TNXB FIBIN CEMIP DDAH1 DNAJA1 CCND1 RPL23A SGCE ATP5MC3 TNC FERMT2 CD81 ATP2B1 ACAT2 MRPS6 TPI1 PTGFR NT5E NOVA1 ACTN4 DAD1 B2M AKR1C2 HNRNPR DBI TCEA1 USP16 MGST1 TMED10 S100A10 AHNAK2 ACTG1 PRSS23 FHIT LIMA1 TOP1 TNFRSF11B RPLP0 FLRT2 CD248 KIF5B NCOR1 C14orf119 RHOC HACD3 CRYAB NPR3 APP TGFBI SYNJ2 XYLT1 CFL1 CALU CYP1B1 PARD3B DCN SERF2 NUCKS1 ATXN2 SMURF2 NT5C2 NLGN1 PSMD7 EDIL3 KCNQ5 C1GALT1 KIF20B MAP1A RPL36A ATF4 LPP CDC50A ITCH TMEM98 UBC SCP2 RPS14 S100A16 HSP90B1 PRKG1 SRGAP1 PLCXD3 SF1 CAMK1D SRRM2 HNRNPA0 RPL21 PAPPA HLA-A LRRFIP2 ATXN1 TTC3 MID1 HLA-DRB1 TMEM47 PTGIS FGF7 DAPK3 SRPX2 PLIN2 EMILIN1 KCND2 RPL12 PCYOX1 CKAP4 SERPINF1 ASAP2 EFEMP1 NAP1L1 MMP2 STMN1 RND3 RALGPS2 ANGPTL1 FEZ2 RPL37A KRT19 ADAMTS1 THRAP3 DGKH XRCC5 TPM1 HERC4 RPL14 HSPG2 ATRX RPL18 MAGI1 EEF1B2 IGF1 COMT ZBTB7C EIF4G2 FAM110B ASAH1 RBM25 SOX5 PRPF40A TMEM59 SFRP2 KIAA1217 RPL27 PLXDC2 CYBRD1 IL6ST RBM6 ARL6IP5 CCT5 RPL7 RUNX1T1 TEAD1 RANBP3L S100A6 MXRA8 LY6E NTNG1 TRIP11 HSD11B1 MT-CO3 AHR ATP5F1A PTPRS FRAS1 BMERB1 RPL5 CD99 SCRG1 DCLK1 IGFBP6 SMC6 MBP SGO2 LIPA RDH5 CCL2 UBXN4 PSMB7 PRDX4 ADH5 RPL19 STK17A UGP2 CELF2 CTHRC1 FGL2 SPDYE2 SYNE1 DTWD1 TIMP3 TMEM45A PPP1R10 ECH1 ARHGAP21 MTERF4 MGST3 LARS1 MT-ND4 NSD3 IFITM3 ISLR RRAS2 PDLIM5 IMMP2L CBFB APOLD1 COMP HMGA1 IFI16 AKAP12 PSG5 EIF5 BNIP3L DYNC1H1 ACTN1 USP53 PLAT MECOM HERPUD1 SUMO1 SMC1A SOD2 PRUNE2 HNRNPA1 NME1 SRSF3 ACKR4 SNED1 LTBP1 PDGFD PTCHD4 KAZN PLAAT4 FAM227B SH3RF1 ADAMTSL1 RNASE4 NAV3 ABCF1 BICD1 TNFRSF1A GAS1 MTDH SOD3 PHLDA1 HSPA8 YBX1 RPL30 ATP6V0E1 RNASEK DDX46 PDGFRL KCNMA1 YIF1A EIF3I KPNB1 CFB LAPTM4A FRMD5 GRN RPL8 ASAP1 HMGB2 NUSAP1 HSPE1 RPS4X AKR1C1 CCT6A MYO1E PLPP3 MEF2C SERPINA3 CTSF DSTN FBLN2 PLD3 CEP170 CHI3L1 SERPINE2 PRKDC SAMD4A SH3BGRL3 SOX4 ATRAID PSAT1 COL6A3 AK1 RPL34 RSF1 DEGS1 TSPAN4 ATP1B3 WDR1 SSR4 TMED9 TMSB10 ANKRD11 XRCC6 ANTXR1 CLIC1 GOLIM4 RPL7A PAPSS2 RPL38 GNPTAB PPIB ATP5PO UBE2E2 RPS12 ITGA2 DOCK10 PRELP HEXB GAB2 TNFAIP6 GMDS CENPF ENO1 ERP29 KCNK15 UBB RPS3 IFNGR1 HIF1A C11orf58 PLA2G2A MFAP4 SPARC RPN2 MRFAP1 CAMK2D ABI3BP RAI14 CCPG1 RPL13A LMO7 HTRA1 LOX TMEM35B BAZ1A LXN RPS7 STARD13 U2SURP DGKI MYCBP2 STOM PLCB1 C1GALT1C1 RPL10A ANXA2 NASP PRNP CTSC MORF4L1 S100A4 RASAL2 IWS1 LPIN1 KRT7 GOLGB1 RPL23 MIS18BP1 PDE4D ST6GAL1 FUS LRP1 CTSD COL1A1 CRIM1 TCP1 LDHB SNRNP70 SERPINE1 DEK RPL17 CYBA NMT2 ARID5B RPL32 YWHAQ NEXN RAB13 ATP6AP2 PHLDA3 RPL10 SCARA5 LDHA FMNL2 FST PDGFRB BSG EFNA5 KCTD16 SLTM KTN1 ITGB1 RPLP1 EPRS1 TUBB4B ACTB FAM20A PSMB1 MYDGF ESF1 NTM ACACA LAMP1 MVP PRDX1 OMD RPL24 ABCA9 CLIC4 PTX3 ENAH SSBP1 CXCL14 ANLN RPS28 VIM LRRC17 CALM2 TPR HINT1 EIF4A1 TMBIM6 LUC7L3 OSR2 RPLP2 COL3A1 NME2 OAZ1 UBA52 SETBP1 AKR1B1 MYH9 UQCRH COPB2 DRAM1 ZMAT3 DPT AP3S1 CCN2 HMCN1 CFH ARHGAP10 ODF2L CCBE1 LAMP2 TMTC1 PALM2AKAP2 MAML2 RPS24 FTL RPL22 SCPEP1 EIF5B RARRES1 TUBB3 MME MALT1 PERP FMN1 OPTN GAS6 PFDN5 PRRC2C CLSPN CD59 SELENOP RPS9 EBF2 ITGA8 ID1 LGALS3BP CNN3 RPS6 CHCHD2 DDIT4 RTN4 TFG RPS27L TGFBR3 EGFR RABGEF1 SLPI FBN1 RPS2 C1S TNFRSF12A BCLAF1 RPL39 MEF2A CD164 CACNA1A CCNB1 SPTSSA SUPT16H CPE LGR4 ANP32B TGM2 NNMT TGFB2 CD151 EEF1G H2AJ HSPD1 HNRNPH1 HNRNPH3 ATP9A ZNF385D ST8SIA1 PRC1 RPL11 DNAJB9 LUM NAMPT ALDH1A2 DPP4 RRBP1 CCDC88A RPL37 RSPO2 MT-CO2 IGFBP7 RPS21 PTMA PAMR1 RPL9 ZFAND3 CCT8 SMC3 MKI67 PDE7B ARPC3 SKP1 CD63 SFRP4 NRXN3 CST3 SRI DDX5 ANXA1 MESD HEBP1 TUBA1C AHI1 PI16 CSTB HLA-C SERTAD2 TMBIM4 PSMA7 TLN1 LOXL1 RBPMS GBE1 RFC1 IFIT3 STC2 SAT1 BTF3 MPHOSPH8 RAD50 MAP4 HLA-B CENPE PDLIM7 PTMS NRG1 SCD MSMO1 RBMS1 OGN CDC42 TIMP2 SULF1 FHL2 HNRNPDL CEBPB DDX50 SPATS2L MLEC MANF RPL26 PKM CA12 SMAD3
